Gene lists read by software from the paper's tables and supplementary files (Rummagene). Names were converted to human gene symbols, whatever the organism studied; row order is not kept.

Genes (9): ATP2B4 OTUD4 CHD6 CELF2 FRS2 QKI TNRC6A METAP2 STC1
Column: Table_1.docx-0-Supplementary_Table_1_1

Genes (26): TPM3 SLITRK3 CASP2 CD46 PHF6 PPP3R1 PPP2R5C PHTF2 KBTBD8 RAP2C CIPC GJA1 KLHL28 RNMT CDK12 RNF2 TET1 REEP3 CPEB2 NUS1 BCL11B ENPP5 INTS6 YWHAZ ARCN1 PCDHA4
Column: Table_1.docx-0-Supplementary_Table_1_2

Genes (183): FRMD6 CDK5R1 SERP1 OTUD6B HTR2C UBE2D1 NXF1 HMGA2 RNF138 SIKE1 ERMN SLC30A8 NCEH1 CREB5 ZNF280B SOCS6 POU4F2 MAGI3 CAMK2D AFF4 MAP3K1 NCKAP5 HIP1 FSD1L RPRD1A TNKS2 IL1RAP SLC35F1 RIMBP2 ARK2N CPAMD8 PNMA2 SLC41A1 UBXN7 RCHY1 CCP110 SACS PTGER3 MIER3 PRRT2 GOSR1 TLCD4 TCF7L2 SYT10 RNF144A LMO3 EXOC8 FAR1 FNDC3B GNG12 FJX1 USP47 UBQLN4 NR4A2 MPZL2 KCNK2 RAD23B TRPS1 SPTBN1 CHIC1 PFKFB3 ZBTB10 TSPYL4 TSEN15 ASTN1 NAA30 DSTYK PTP4A1 ZFP91 PPP3CA ERICH3 AKAP5 CDCA7 DGKB TP53INP1 CA10 ATG12 SNX16 PRKD2 GCNT2 MAN1A2 METAP1 ATL1 IGF2BP1 HOMER2 SAR1A PFN2 ZBTB41 KLHL31 SMAD1 PER2 RNGTT ADAR RRAS2 BRWD1 DLG5 CHD9 ZC3H12C SSX1 PAK5 DIDO1 YPEL2 MAPRE2 ST8SIA2 USP6 NAP1L5 LEPROT ANKRD12 USP48 INTS2 WDFY3 MID1 MICAL3 NEUROD1 FYCO1 SIX4 RNF38 MEGF9 BTBD7 EDA2R TUBB LHFPL2 XKRX ITGB8 FAM91A1 NTN4 PALM2AKAP2 ABCC5 FOXJ2 RCAN2 TRIM5 ZNF547 NIBAN1 DCUN1D3 WDR7 SEL1L DHDDS NTRK2 LMOD3 UBE3C NF1 BCL2L11 GLI3 MYCL ELAVL2 PEG10 PLAGL2 KAT6A GALNT3 YY1 CCNT2 CADM2 KLHL24 ARB2A JOSD1 RAB11FIP1 ZNF236 PTGR3 ARAP2 AGO1 SF1 SCN3A NCAM1 MAPK1 CAMK2N1 CNOT7 CNOT6 SRGAP2 PTGS2 MAB21L1 SCN2A MPP2 ZC4H2 DLC1 CDC42BPA PCGF6 ZNF680 SP4 S100PBP KLF10 ERC2 SLC24A4 HECTD2
Column: Table_1.docx-0-Supplementary_Table_1_3

Genes (115): KHSRP MAPK9 BEND5 MARK1 MRPL17 GNAI2 ETV1 CYP19A1 PHTF1 RPL27A VGLL3 DISC1 NRG1 POPDC3 PBOV1 FPGT-TNNI3K TRIP12 GAS2L3 MYCN XPR1 MBNL3 MBNL1 UBE3A NCKAP1 ACBD3 CBX3 CEP70 ATF7IP UBE2E2 FRMD5 EIF5 STXBP4 SSTR2 GPR151 SLC7A6OS IL7R NTNG1 LIN9 ESYT3 EPB41L5 RABGAP1L RAD54B KCNAB1 HSBP1 UTP6 DLG2 GALNT12 C2orf15 WDFY3 CYP7B1 ACSL6 CCNH ZNF660 CFAP61 LCOR MAGI3 TAS2R42 FBXL4 GRIN2A SPATS1 PATE1 SPINK14 MRE11 SPTLC3 ARHGDIB ITM2B SNPH NR3C1 CCDC125 GNL1 LCP1 PAWR DMXL2 SPPL2A RASSF3 IL1RAP SIKE1 DHRSX PPP1R3E RNF34 KPNA4 NPY1R SMG6 CC2D2B ERCC6L2 ARR3 KIF4B HAPSTR1 OSMR SGCE NYAP2 ARHGAP29 TSC22D2 PPARGC1A GRIK1 MTURN YTHDF3 UBE2D3 F2RL1 SPRTN ZNF141 ACSBG1 CFLAR SAXO2 GUCY1A2 SLC41A2 ZNF714 ZNF623 CPSF6 TNPO1 MTR GPR18 NLGN1 EIF2S3 ST6GALNAC3
Column: Table_1.docx-0-Supplementary_Table_1_5

Genes (10): METAP2 FRS2 INTS6 TNRC6A ATP2B4 STC1 CELF2 CHD6 ENPP5 REEP3
Column: Table_2.docx-0-Supplementary_Table_2_1

Genes (45): PPP2R5C PHTF2 RAP2C TRIM5 CASP2 PCDHA4 PPP3R1 GJA1 SPTBN1 CPEB2 ANKRD12 CDK12 SCN2A MAGI3 BCL11B ARCN1 HOMER2 SLC24A4 CHIC1 MPZL2 PTGS2 KBTBD8 KLHL28 FAR1 RNMT WDFY3 CIPC DGKB CD46 DLG5 SF1 NUS1 PHF6 TPM3 FYCO1 IL1RAP PTGER3 YWHAZ GALNT3 RNF2 CCNT2 SLITRK3 NF1 TET1 CADM2
Column: Table_2.docx-0-Supplementary_Table_2_2

Genes (9): DHRSX GPATCH2L DLG2 GAS2L3 ACSL6 BEND5 STXBP4 ST6GALNAC3 CFLAR
Column: Table_2.docx-0-Supplementary_Table_2_3

Genes (727): TIMELESS PATE1 CEP152 PIK3R1 POPDC3 FPGT-TNNI3K UFM1 MC5R PCDHGB7 NREP OSM POU3F1 NCAM1 ZNF462 SMARCA2 PHF12 HNRNPR ZNF561 PTHLH TFPI JMJD4 TRIM6 VGLL3 NHLH2 ARHGAP20 OR8I2 GET1 ETV1 MTO1 TIPIN KLF11 ZKSCAN2 ASPNAT NF2 BRD10 ADM5 OR10H5 SLC7A14 GPHN TUB CACNA2D1 MECOM N4BP2 ZNF148 BNIP3 ABCC4 PCDHGB2 USP31 JCAD CSPP1 NIT2 STX7 SLC16A12 KLHL5 ZNF738 RALGPS2 LEPROTL1 ZNF22 CHD9NB CD44 CACNA1E FCF1 PCDHGB1 ELAVL2 KCNAB1 JADE3 CRX NTNG1 ZMYND11 ENOSF1 ARPC5 PWWP2A PAQR3 TTC33 CDK11A NBEAL1 DDX52 EIF1AD DNAJC21 ARAP2 FIP1L1 LEPR SLC30A7 ARR3 P4HB KLHL32 ZNF521 YAE1 ADAMTS5 MTR GNAI1 IFI44L FBXO30 WDFY3 ZXDA COL8A2 KLF6 NLGN1 ZNF714 LBR HLA-DQA2 CIMIP5 SSTR2 POLR1B MOBP RGL4 NPTXR ARL13B MIB1 ZNF362 ATP9A DCDC2 TMEM209 LIN9 NCOA5 GAB3 ACP6 RAD51C MS4A7 TOX3 BUD13 AMOTL1 ENO1 AGPAT5 VKORC1L1 VEZT KIRREL3 GUCY1A2 RASGRP3 STX16 ANKRD18A LRRC57 PFKFB3 LYST LRP1B ZNF37A KHSRP LHX9 SKI MYPOP RPS6KA2 DUOXA1 CTNNB1 C2orf15 CBX3 UBE3A STARD4 NAV2 MYOM1 HOXB3 TMEM244 OR2J2 RALGAPB LOC122319436 TOR1AIP2 LRRC70 CYTH1 AP1AR OR4M2B FUT8 INPP4B AKT1 C1orf54 CPSF6 NKAIN1 FAM131B ACSM4 SESTD1 OR7E24 GET4 ZNF623 SPPL2A FBXL18 ING5 MALRD1 ZCCHC10 FSBP GEN1 ACBD3 DCAF17 AQP3 CYREN DCUN1D3 PHYHD1 OR4A47 LY75-CD302 STYX MBNL3 OR4M2 AFM OR6C3 TYMS CFAP52 PLAA SPTLC3 GALNT12 MYBBP1A KLHL33 RASSF4 TMED10 BMAL1 BTBD2 SAXO2 TRIO NSUN4 CSNK1A1L MED12L H1-0 DENND10 SEC63 PARD3 AKR1D1 SMARCE1 SLC44A3 SLC26A4 LAMC3 MYRIP RPL14 AK2 STK25 IL31RA PCYT1B RPL27A IBTK OR5H2 DCT CDC42EP2 DISC1 LPP PPM1K SIN3A THNSL1 EFNA5 ACACA TMEM107 BNC2 UTP6 EGLN1 IREB2 RNPEP MBNL1 AGPAT4 ZMAT1 MAP10 TFDP2 COA6 OR2J1 ADGRF5 OR2AG1 MCL1 XIAP TNIK MOB1B UBA2 OR4S2 PSMD11 NSMCE3 VPS13C FAM174A SLC38A3 F2RL1 TBC1D13 PGGT1B ASAP1 RGS3 ZNF577 CCDC93 MAGI3 HSPBAP1 ANTXR2 FRMD5 OR13D1 ZIC4 SERPINA7 NDUFAF1 ITM2B CDK11B DIXDC1 NIPSNAP1 DPM1 RNPEPL1 GOLGA6B CLN3 SDC4 KIAA0408 RNF41 GPRC6A FOXK1 PURB NNT NDFIP1 GCLM LETM1 NEDD8-MDP1 CAND1 DNAJC14 PANK2 TRAPPC14 UBA52 ZNF274 TSLIG2 TBCEL OR9Q2 NUCLEOLIN FBXO11 SNAP47 MCCC2 FOXP2 EPB41 MUC2 SLC29A2 SCD5 MLF1 NR3C1 N4BP2L2 TRPC4 SULT1B1 AARS2 GLDN FOXL2 OR2J3 BICD1 HDX RIOK2 CAPZA2 SLC45A2 NEFL HIGD1A MTG2 CHRM2 CHST15 DMXL2 ODF2 NAAA ELOVL7 IGF2R THOC5 SPATS1 NDST3 FNIP2 CA8 FBXO15 TENT2 TRAPPC5 MAP2K3 CLN5 PNMA5 SNW1 SAR1A ACTR5 CLCC1 SDHAF2 NUP54 FRMD8 SCIN NPY1R HTR1E PTPRE UBE2E2 XPR1 NUFIP2 SMIM10L1 SALL4 ARHGDIB PCGF5 PTCD3 FAM162A RDM1 OXNAD1 ERCC6L2 BRWD1 OR4Q3 ZFX MEF2A XKR5 GCC2 METTL2B VSTM2A MYO18A JAK1 ZNF460 TGFBR3 MMP28 RASD2 DERL2 ARSG RAD54B SH3KBP1 TLR6 MDP1 VPS35 ARHGAP29 SPINK14 HAPSTR1 CYP19A1 NPY4R MAP3K20 FRMPD3 AEBP2 PDE4A DDA1 TTC27 ARPP19 EFNB2 CREB3L2 ZBTB5 POLE4 B2M PAWR PHLPP2 ANKRD18B MSI2 HP1BP3 TMEM248 COX11 LSM12 DYNLT1 LCP1 RC3H1 PPP4R3B ITPRIPL2 MAPK9 MFN1 SMG6 TRIP12 DPY19L1 FRS2 RETSAT SPECC1 SDCBP CBFB TMEM70 IDH3A C1orf185 RASSF3 LRRC3B FJX1 TRIM2 CBL UBE2D3 MRPS25 KBTBD8 LPAR4 ZNF681 TAS2R42 ERBIN GANC TCF7L2 SLC4A10 CRIM1 USP15 PACRG USP14 TLNRD1 BAZ1A TCEAL4 FAN1 SLC1A2 RIMS1 DSG2 ATP5MK SLC9B1 CC2D2B PON1 RNF34 ALX3 METTL2A LRSAM1 CCDC54 SSH1 ACTR1A SPOCD1 SMC5 RP1L1 SUCNR1 PAFAH1B1 POLR2D ZC3HAV1L STK32C TTC3 CYP7B1 SLC67A2 NDUFB6 ZFAND1 JKAMP PTPN20 EIF2S3 HSPA2 NAALADL2 H3-3B GRIN2A FOXO3B WDHD1 ZBTB8A NCAPG2 CLEC18B SIKE1 RMP64 CFAP61 ZKSCAN7 CORIN TMCC2 AP1G1 FOSL2 PAN3 PDE7B PBOV1 ETS2 SMOC1 TP73 RAB39A PEX2 EPC1 PDE1C RUFY3 GRIK1 GXYLT1 MRE11 KPNA4 UBR2 OR10H3 COL1A2 NCKAP1 GPR18 MAPKAP1 NOX4 TMTC2 USP54 HMBOX1 ESAM TMPPE CCDC126 UBE2E3 ZNF207 SGCD PDCL RREB1 APLP2 ANKRD33B OR7G2 HS6ST3 NUPR1 MMP24OS STX6 CBLL1 SURF4 YTHDF3 TSC22D2 FOXG1 DFFA SLC30A5 TAF7 COL4A1 GUCY1A1 ZFP36L1 ZNF660 EPB41L5 SET PCBD2 VHL ZCCHC24 FAM20B ITGA11 SCAPER PHTF1 KIDINS220 GCNT3 UMAD1 FCMR ZNF891 IMMT PAX1 SLC30A4 SGCE PIGA MYCN GNE ZNF621 PLCG2 RTN4R DYRK1A GPR34 MARK1 RNF144B ZNF215 OR2L3 PANX1 ETFA NCLN PLA2G4F TMCO4 EBF2 ARSH ZNF649 GPR151 PRKG1 CT47B1 ZNF133 ITPKB PIKFYVE BCO2 TAOK3 BTF3L4 PATL2 MYRF ATF7IP PNISR IRAG2 AGO1 ZNF260 LZIC GALC ZNF518A SLC60A1 HOXD8 SH3RF3 TNS3 PPP2R3C PLA2R1 IL7R CHEK1 RNF180 CCNYL1 MAP3K1 TDRD5 IL1RAP RAPGEF1 ADAMTS1 CFAP300 PDE11A HHIP CHRM3 EVC2 FPGT OR2V1 TRA2B ABCG5 CD302 TUBGCP5 PROS1 ARHGAP44 TRNT1 USP45 RELCH GNAI2 ZNF141 NPY4R2 GNL1 BBS9 MYO7A FOXP1 HNMT L3MBTL3 COPS8 TEX13C GLTP ALKBH5 SPRTN GSX2 PCDHGB6 DNAH12 POMT2 CEP70 ZNF773 ZDHHC15 TNNI1 DMPK OR4C5 AAK1 GIPR NLGN3 IFNA5 MRPL17 KRT6B RHBDD3 INSYN1 FBXW10B ESYT3 NRG1 MRGPRX2 FIGN UPF3B MTURN FEZ1 PTCH1 RPGRIP1L SLC12A4 SPAST LCOR PF4V1 ZC3HAV1 ARHGAP32 SLC7A6OS THY1 TBL1X ABCA5 CCDC125 SCN9A VPS41 DPP6 SBF2 TXK SEMA4D CTSS HECTD1 KCNIP4 ZNF454 GOLGA6C OTUD7A ACSBG1 SLC25A43 TMEM183A OSMR DUOX2 SNPH ELL CENPW CLRN1 SLCO2A1 TNPO1 CDC50B USP38 KBTBD6 ZC4H2 DMAC1 FBXL4 ZDHHC13
Column: Table_2.docx-0-Supplementary_Table_2_4

Paper: PMC10917917
